Paper: PMC7953043
Source: Rummagene, which extracts columns of genes from supplementary tables. Genes are given as human symbols even where the study used another organism, and not in the table's order.

Column: DataSheet_1.xlsx-Table_3-Gene
Caption: processing and presenting, chemokine signaling pathway, and cytokine-cytokine receptor interaction ( Figure 4B , **Supplementary Table 5**)  The Kyoto Encyclopedia of Genes and Genomes enrichment analysis of BTLA relevant signature genes  Click here for additional data file
Genes (1304): ABCB1, ABCB11, ABCC3, ABCD2, ABCG1, ABI3, ABI3BP, ABTB3, ACAP1, ACE, ACKR1, ACOXL, ACRBP, ACSL5, ACSL6, ACSM5, ACTR3, ACY3, ADA2, ADAM28, ADAM8, ADAMDEC1, ADAMTSL3, ADAP2, ADCY7, ADGRE1, ADGRF3, ADGRG5, ADH1B, ADORA2A, ADORA3, ADRA2A, AGAP2, AICDA, AIF1, AIM2, AKAP5, AKNA, ALDH2, ALOX5, ALOX5AP, ALPK1, ALPK2, AMIGO2, AMPD1, AMPD3, ANK1, ANKRD22, ANKRD29, ANKRD55, ANO9, ANXA2R, ANXA7, AOAH, AOX1, APBB1IP, APOBEC3D, APOBEC3F, APOBEC3G, APOBEC3H, APOBR, APOL1, APOL2, APOL3, APOL4, APOL6, ARAP2, ARHGAP15, ARHGAP25, ARHGAP27, ARHGAP30, ARHGAP4, ARHGAP44, ARHGAP45, ARHGAP9, ARHGDIB, ARHGEF3, ARHGEF6, ARL11, ARL4C, ARMH1, ARRB2, ARRDC5, ART4, ASCL2, ASGR2, ASMT, ATP1A3, ATP2A3, ATP8A1, ATP8B4, B2M, B4GALT2, BANK1, BASP1, BATF, BATF2, BCAS4, BCL11B, BCL2L14, BEND4, BFSP2, BHLHA15, BICDL1, BIN2, BIRC3, BLK, BLNK, BTG2, BTK, BTLA, BTN1A1, BTN3A1, BTN3A2, BTN3A3, BTNL8, C10orf105, C11orf21, C12orf42, C16orf54, C19orf38, C1QA, C1QB, C1QC, C1R, C1S, C1orf162, C1orf54, C2, C3, C3AR1, C4A, C4BPB, C4orf50, C5AR1, C5AR2, C7, CACNA1I, CACNG3, CALCOCO2, CALHM6, CAMK1D, CARD11, CARD9, CARMIL2, CASP10, CASP4, CASP5, CASP7, CASS4, CBFA2T3, CC2D2B, CCDC141, CCDC152, CCDC170, CCDC28A, CCDC69, CCDC88B, CCDC88C, CCL1, CCL19, CCL2, CCL21, CCL22, CCL23, CCL25, CCL3, CCL3L1, CCL3L3, CCL4, CCL4L2, CCL5, CCL8, CCND2, CCNI2, CCR1, CCR2, CCR3, CCR4, CCR5, CCR6, CCR7, CCR8, CCR9, CCRL2, CD101, CD14, CD160, CD163, CD180, CD19, CD1B, CD1C, CD1D, CD1E, CD2, CD200R1, CD209, CD22, CD226, CD244, CD247, CD27, CD274, CD28, CD300A, CD300C, CD300LB, CD300LF, CD33, CD37, CD38, CD3D, CD3E, CD3G, CD4, CD40, CD40LG, CD47, CD48, CD5, CD52, CD53, CD5L, CD6, CD69, CD7, CD72, CD74, CD79A, CD79B, CD80, CD84, CD86, CD8A, CD8B, CD96, CDC42SE2, CDH23, CDKN1B, CEACAM21, CEACAM4, CEBPA, CERKL, CES4A, CETP, CFAP54, CFB, CFH, CFLAR, CFP, CHI3L2, CHIT1, CHST15, CHST4, CIBAR2, CIITA, CIMAP1B, CISH, CLEC10A, CLEC12A, CLEC17A, CLEC2D, CLEC4A, CLEC4C, CLEC4D, CLEC4E, CLEC6A, CLEC7A, CLEC9A, CLIC2, CLIC3, CLIC5, CLNK, CLU, CMKLR1, CMPK2, CNOT6L, CNR2, COL4A3, COL4A4, COLQ, CORO1A, COXFA4L3, CP, CPA5, CPEB3, CR1, CR1L, CR2, CRB2, CRIP1, CRLF3, CRTAM, CRYBB1, CSF1, CSF1R, CSF2RA, CSF2RB, CSF3R, CST7, CTLA4, CTSC, CTSS, CTSW, CUX2, CX3CR1, CXCL10, CXCL11, CXCL12, CXCL13, CXCL16, CXCL9, CXCR3, CXCR4, CXCR5, CXCR6, CYB5R4, CYBB, CYLD, CYP1B1, CYRIA, CYSLTR1, CYSLTR2, CYTH1, CYTH4, CYTIP, DAPK2, DAPP1, DBH, DCANP1, DDO, DDX60, DDX60L, DEF6, DENND1C, DENND2D, DENND3, DERL3, DGKA, DHRS9, DHX58, DIRAS2, DMRTC1B, DNAH8, DNAJC5B, DNASE1L3, DOCK11, DOCK2, DOCK8, DOK2, DOK3, DPEP1, DPEP2, DPPA4, DPT, DPYD, DRAM1, DSCAML1, DSE, DTHD1, DTX3L, DUSP2, DUSP26, DYSF, EAF2, EBI3, ECEL1, EFEMP1, EIF4E3, ELAPOR1, ELF4, ELL2, ELMO1, EMB, ENPP4, ENPP6, ENPP7, ENTPD1, EOMES, EPHA1, EPHB2, EPHB6, EPSTI1, ERAP1, ERAP2, ERMN, ETV7, EVI2A, EVI2B, EVL, EXOC3L4, FAAH2, FAM107B, FAM117A, FAM151A, FAM153A, FAM163B, FAM177B, FAS, FASLG, FBP1, FBXO6, FCAMR, FCER1G, FCER2, FCGR1A, FCGR2B, FCGR3A, FCHO1, FCHSD2, FCMR, FCN1, FCRL1, FCRL2, FCRL3, FCRL4, FCRL5, FCRL6, FDCSP, FERMT3, FFAR4, FGD2, FGD3, FGD6, FGF7, FGL2, FGR, FILIP1L, FLI1, FLT3, FLT3LG, FLVCR2, FMNL1, FMO2, FMO3, FNBP1, FNDC9, FOLR2, FOXP3, FPR1, FPR2, FPR3, FUCA1, FUT7, FXYD2, FYB1, GAB3, GADD45B, GADD45G, GALM, GAPT, GATA3, GBP1, GBP2, GBP3, GBP4, GBP5, GBP7, GCA, GCH1, GCNT1, GCSAM, GFI1, GGT5, GGTA1, GHRL, GIMAP1, GIMAP2, GIMAP4, GIMAP5, GIMAP6, GIMAP7, GIMAP8, GJD3, GLIPR1, GLIPR2, GLRX, GMFG, GMIP, GNA14, GNA15, GNGT2, GNLY, GP1BA, GP5, GPA33, GPAT2, GPBAR1, GPR132, GPR141, GPR15, GPR160, GPR171, GPR174, GPR18, GPR183, GPR25, GPR31, GPR34, GPR35, GPR55, GPR65, GPR68, GPR82, GPR84, GPR88, GRAP, GRAP2, GRB2, GRIN3A, GSDMB, GTSF1, GTSF1L, GUCY1A1, GZMA, GZMB, GZMH, GZMK, GZMM, HAAO, HACD4, HAMP, HAPLN3, HAVCR1, HAVCR2, HCK, HCLS1, HCST, HEATR9, HECA, HEG1, HEMGN, HERC6, HFE, HHEX, HID1, HK3, HLA-A, HLA-B, HLA-C, HLA-DMA, HLA-DMB, HLA-DOA, HLA-DOB, HLA-DPA1, HLA-DPB1, HLA-DQA1, HLA-DQA2, HLA-DQB1, HLA-DQB2, HLA-DRA, HLA-DRB1, HLA-DRB5, HLA-E, HLA-F, HLA-G, HMSD, HOPX, HS3ST3B1, HSD11B1, HSF5, HSH2D, HTR3A, HTRA4, HVCN1, ICAM2, ICAM3, ICOS, ICOSLG, ID2, IDO1, IDO2, IFI30, IFI44, IFI44L, IFIH1, IFIT2, IFIT3, IFIT5, IFITM1, IFNG, IFNGR1, IFNL1, IGFLR1, IGSF6, IKBKE, IKZF1, IKZF2, IKZF3, IL10, IL10RA, IL12B, IL12RB1, IL15, IL15RA, IL17REL, IL18, IL18BP, IL18R1, IL18RAP, IL1R1, IL2, IL21, IL21R, IL22RA2, IL27, IL2RA, IL2RB, IL2RG, IL32, IL33, IL34, IL3RA, IL4I1, IL4R, IL7, IL7R, IL9R, ILDR1, INMT, INPP4A, INPP5D, INSL3, INSM1, IPCEF1, IQGAP2, IQSEC3, IRAG2, IRAK2, IRF1, IRF2, IRF5, IRF8, IRF9, ITGA4, ITGAD, ITGAL, ITGAM, ITGAX, ITGB2, ITGB7, ITIH1, ITK, ITM2A, JAK1, JAK2, JAK3, JAKMIP1, JAKMIP2, JAML, JCHAIN, JSRP1, KBTBD8, KCNA3, KCNJ1, KCNJ5, KCNK13, KCNK6, KCNMA1, KCNN3, KCNQ1, KEL, KIAA0040, KIF19, KIF21B, KIR2DL3, KIR2DL4, KIR2DS4, KIR3DL1, KIR3DL2, KLHDC7B, KLHL6, KLRB1, KLRC1, KLRC2, KLRC3, KLRC4, KLRD1, KLRF1, KLRG1, KLRK1, KMO, KSR2, KXD1, KYNU, LACC1, LAG3, LAIR1, LAIR2, LAMP3, LAMP5, LAP3, LAPTM5, LAT, LAT2, LAX1, LBH, LCK, LCP1, LCP2, LGALS2, LGALS9, LGALS9C, LGI2, LGMN, LILRA1, LILRA2, LILRA3, LILRA4, LILRA5, LILRA6, LILRB1, LILRB2, LILRB3, LILRB4, LILRB5, LIMD2, LIME1, LIPA, LIPC, LMO2, LPAR5, LPXN, LRRC25, LRRC4C, LSP1, LST1, LTA, LTB, LTC4S, LY75, LY86, LY9, LYL1, LYN, LYZ, MACC1, MAFB, MAN1A1, MAP3K14, MAP3K5, MAP3K8, MAP4K1, MAPK13, MARCO, MAT2B, MATK, MBD2, MBNL1, MCUB, MEF2B, MEFV, MEI1, MEOX1, MEP1A, MFNG, MGAT4A, MILR1, MIXL1, MLKL, MMP25, MMRN1, MNDA, MOB1A, MOB3C, MPEG1, MPO, MPP1, MRC1, MS4A1, MS4A14, MS4A4A, MS4A6A, MS4A7, MSR1, MYB, MYBPC2, MYBPC3, MYCL, MYO1A, MYO1F, MYO1G, MYO7A, MYO7B, N4BP2L1, NAAA, NAGK, NAIP, NAP1L2, NAPSA, NCEH1, NCF1, NCF2, NCF4, NCKAP1L, NCOA3, NCR1, NCR3, NECAP2, NELL2, NEURL3, NEUROG3, NEXN, NFAM1, NFKB2, NFKBIA, NFKBID, NIBAN3, NKG7, NLRC3, NLRC4, NLRC5, NLRP1, NLRP2, NLRP3, NLRP6, NLRP7, NME8, NMI, NOD2, NOL4, NPHS1, NR1H3, NTNG2, NUAK2, NUB1, NUGGC, OAS1, OAS2, OASL, OLFML1, OPTN, OR10G2, OR13A1, OR52N4, OR56B1, OSCAR, OSTF1, OTOF, OTULINL, OXER1, P2RX1, P2RX2, P2RX5, P2RY10, P2RY12, P2RY13, P2RY14, P2RY6, P2RY8, PABIR3, PACSIN1, PADI4, PAOX, PARM1, PARP12, PARP14, PARP15, PARP8, PARP9, PARVG, PATL2, PAX5, PCED1B, PDCD1, PDCD1LG2, PDE6B, PDE7A, PEAK3, PECAM1, PHF11, PIK3AP1, PIK3CG, PIK3IP1, PIK3R5, PIK3R6, PILRA, PIM1, PIM2, PIPOX, PKD2L1, PKHD1L1, PLA2G2D, PLA2G7, PLAAT4, PLAC8, PLCB2, PLCG2, PLCH2, PLCL2, PLCXD2, PLD4, PLEK, PLEKHG7, PLEKHO1, PLXDC2, PMCH, PNOC, PNRC1, POU2AF1, POU2F2, PPP1R16B, PRAM1, PRDM1, PRDM8, PRF1, PRKCB, PRKCH, PRKCQ, PROC, PROKR2, PRR5L, PSD4, PSMA8, PSMB10, PSMB8, PSMB9, PSME1, PSME2, PSTPIP1, PSTPIP2, PTAFR, PTGDR, PTGER2, PTGER4, PTGIR, PTK2B, PTPN22, PTPN6, PTPN7, PTPRC, PTPRCAP, PTPRE, PTPRN2, PTPRO, PVRIG, PYHIN1, RAB19, RAB37, RAB39B, RAB8B, RAC2, RAI2, RAP1A, RARRES1, RASAL3, RASGEF1A, RASGEF1B, RASGRP1, RASGRP2, RASGRP3, RASGRP4, RASSF2, RASSF4, RASSF5, RASSF6, RBM47, RBP5, RCSD1, REC8, REG4, RELB, RESF1, RFFL, RFTN1, RFX5, RGCC, RGL4, RGS13, RGS18, RGS7BP, RGS9, RHEX, RHOF, RHOH, RHOU, RIC3, RIGI, RILPL2, RIPK3, RIPOR2, RNASE2, RNASE6, RNASET2, RNF149, RNF213, RPGRIP1, RSAD2, RSPO3, RTN1, RTP5, RUFY4, S100Z, S1PR1, S1PR4, SAMD3, SAMD9, SAMD9L, SAMHD1, SAMSN1, SASH3, SCARF1, SCIMP, SCN3A, SCNN1B, SCPEP1, SCT, SDR42E1, SECTM1, SEL1L3, SELENOP, SELL, SELP, SELPLG, SEMA4A, SEMA4D, SERPINA1, SERPINB9, SERPINF2, SERPING1, SGPP2, SH2D1A, SH2D1B, SH2D2A, SH2D3A, SH2D3C, SHD, SHISA3, SHISAL2A, SIDT1, SIGLEC1, SIGLEC10, SIGLEC11, SIGLEC14, SIGLEC16, SIGLEC5, SIGLEC6, SIGLEC7, SIGLEC8, SIGLEC9, SIRPB2, SIRPD, SIRPG, SIT1, SKAP1, SLA, SLA2, SLAMF1, SLAMF6, SLAMF7, SLAMF8, SLC12A3, SLC14A1, SLC15A3, SLC16A14, SLC1A3, SLC22A3, SLC25A53, SLC27A2, SLC29A3, SLC2A5, SLC31A2, SLC32A1, SLC35F3, SLC38A1, SLC38A5, SLC40A1, SLC43A2, SLC46A3, SLC6A7, SLC7A7, SLC8A1, SLC9A9, SLCO2B1, SLFN11, SLFN12L, SLFN13, SLFN14, SMAP2, SMCO4, SMIM14, SMIM43, SMPD3, SMTNL1, SNAI3, SNAP91, SNX20, SOCS1, SOD2, SOWAHD, SP100, SP110, SP140, SP140L, SPATA32, SPATC1, SPI1, SPIB, SPIC, SPINT2, SPN, SPNS3, SPOCK2, SQOR, SRGN, SSTR2, SSTR3, ST8SIA4, STAB1, STAC3, STAP1, STAT1, STAT4, STK17B, STK4, STX11, STYK1, SUCNR1, SUSD3, SUSD6, SYK, SYNE1, SYNPO2, SYT15, SYTL1, SYTL3, TACR1, TAGAP, TAP1, TAP2, TAPBP, TAPBPL, TARP, TAS1R3, TASL, TBC1D10C, TBX21, TBXAS1, TC2N, TCAF2, TCF4, TCF7, TCL1A, TDO2, TENT5C, TESPA1, TFEB, TFEC, TGM2, THEMIS, THEMIS2, TICAM2, TIFA, TIFAB, TIGIT, TIMD4, TIPE2, TLDC2, TLL1, TLR1, TLR10, TLR2, TLR3, TLR4, TLR5, TLR7, TLR8, TLR9, TM6SF1, TMC8, TMEM130, TMEM150B, TMEM156, TMEM176A, TMEM176B, TMEM200A, TMEM273, TMEM37, TMEM52B, TMIGD2, TMPRSS3, TMT1A, TNF, TNFAIP2, TNFAIP3, TNFAIP8, TNFRSF11B, TNFRSF13B, TNFRSF13C, TNFRSF17, TNFRSF18, TNFRSF1B, TNFRSF25, TNFRSF4, TNFRSF8, TNFRSF9, TNFSF10, TNFSF11, TNFSF12-TNFSF13, TNFSF13B, TNFSF14, TNFSF15, TNFSF18, TNFSF8, TNIP3, TNNI2, TNPO2, TOGARAM2, TOX, TOX2, TPK1, TRABD2A, TRAF1, TRAF3IP3, TRAFD1, TRANK1, TRAPPC3L, TRAT1, TREM2, TREML1, TREML2, TRIM14, TRIM21, TRIM22, TRIM34, TRIM38, TRIM69, TSHR, TSHZ2, TSPAN2, TSPAN32, TSTD1, TTBK1, TTC16, TTC22, TTC24, TTC39B, TTC7A, TTC9, TUBA4A, TVP23A, TXK, TXNDC11, TXNIP, TYMP, TYROBP, UBA7, UBASH3A, UBD, UBE2D1, UBE2J1, UBE2L6, UCP2, UGT2B15, UNC13D, UNC45B, UPK3A, UTS2, VAMP5, VAMP8, VAV1, VCAM1, VEGFC, VNN1, VNN2, VOPP1, VPREB3, VSIG1, VSIG4, VSIR, WARS1, WAS, WDFY4, WNT1, WNT10A, WTAP, XAF1, XBP1, XCL1, XCL2, XCR1, XIRP1, XRN1, ZAP70, ZBED2, ZBP1, ZBTB32, ZC3H12D, ZFP36, ZMYND15, ZNF101, ZNF154, ZNF267, ZNF366, ZNF438, ZNF683, ZNF80, ZNF804A, ZNF831, ZNF835, ZNFX1, ZNRF2, ZPBP2
